Paper: PMC3437557
Gene lists read by software from the paper's tables and supplementary files (Rummagene). Names were converted to human gene symbols, whatever the organism studied; row order is not kept.

Column: main.nxml--HGNC_Gene_Name
Caption: and developmentally important pathways such as the EGF/MAPK, Hedgehog, WNT/wingless, TGF-β, and JAK/STAT pathways (**Table 1**)  Genes with Tissue-Specific Exons that Participate in More Than One Signaling PathwayPRKACAGSK3BAXIN1DAB2TGFBR2IRAK1DAXX
Genes (7): AXIN1, DAB2, TGFBR2, DAXX, IRAK1, GSK3B, PRKACA
